Paper: PMC8791832 (part 1 of 3)
Source: Rummagene, which extracts columns of genes from supplementary tables. Genes are given as human symbols even where the study used another organism, and not in the table's order.

Column: 41586_2021_4267_MOESM6_ESM.xlsx-Supplementary_Table_5-Marker
Caption: Alexafluor tagged secondary antibodies (Abcam or Thermofisher scientific) along with a nuclear dye Hoechst-33342 (1:**5**)  Details of stainings previously performed on human blastocysts. This table includes reported (a) lineage, (b) marker gene, (c–h) reference information, (i) figure in this paper
Genes (19): AQP3, CCR7, CDH1, CDX2, GATA2, GATA3, GATA4, IFI16, KLF17, KLF4, NANOG, NR2F2, OTX2, POU5F1, SOX17, SUSD2, TACSTD2, TJP1, YAP1

Column: 41586_2021_4267_MOESM5_ESM.xlsx-Supplementary_Table_4-Antibody
Caption: The samples were fixed with **4**  A list of primary antibodies used for immunofluorescence staining
Genes (27): AQP3, CCR7, CD24, CDH1, CDX2, FOXA2, GATA2, GATA3, GATA4, IFI16, KLF17, KLF4, KRT7, MUC1, NANOG, NR2F2, OTX2, PAEP, PODXL, POU5F1, SOX17, SOX2, SUSD2, TACSTD2, TFAP2C, TJP1, YAP1

Column: 41586_2021_4267_MOESM2_ESM.xlsx-Summary_scRNA_Seq_GOTerms-Unnamed_7
Caption: In blastocysts, TE (GATA2+DAB2+) and EPI (KLF**1**)  Differentially expressed genes based on bulk and single-cell RNA-seq data. Tab1: Differentially expressed genes and enriched GO term are listed based on the comparison between PrE analogue cells isolated from blastoid and in vitro PrE stem cell culture (nEND and PrE cells: Linneberg-Agerholm et al., 2019). Tab2: Differentially expressed genes and enriched GO term are listed based on the comparison of TE analogue cells isolated from blastoid against in vitro TSCs in 2D (Okae et al., 2018), or TE analogue cells derived from trophosphere induced by XMU-MT-1 treatment and the comparison between TE analogue cells derived from trophosphere induced by SC-144 and naive PSC. Differentially expressed genes are listed based on the comparison of TE analogue cells isolated from blastoid against TSCs in 3D culture or TSC converted from naive PSC in 2D culture condition (Guo et al., 2021). Tab3: Differentially expressed genes and enriched GO term are listed based on the comparison of different cluster of cells in UMAP generated by single-cell RNA seq. The tables contain the comparison between cluster 4 (naive PSC) and cluster 10 (early TE analogue), cluster 2 (mural TE analogue) and cluster 10 (early TE analogue), cluster 2 (mural TE analogue) and cluster 5 (polar TE analogue), cluster 1 (EPI analogue) and cluster 6 (EPI analogue), cluster 6 (EPI analogue) and cluster 8 (PrE analogue), and cluster 4 (naive PSC) and cluster 0 (EPI analogue). Tab4: List of reported marker genes for EPI, TE and PrE are summarized
Genes (1197): AAK1, AARS2, AASS, ABCA1, ABCB8, ABCC4, ABCG2, ABHD12B, ACAA2, ACKR2, ACOT13, ACSL4, ACTB, ADA2, ADAM9, ADAR, ADD2, ADM, ADTRP, AEN, AFF4, AFG3L2, AGAP3, AGL, AGO1, AGPAT2, AHNAK, AIF1L, AK2, AK4, AK6, AKAP1, AKAP12, AKIRIN1, AKIRIN2, ALDH3A2, ALDH7A1, ALG2, ALKBH7, ALPL, AMOT, AMOTL2, ANKMY2, ANKRD28, ANKRD6, ANP32B, ANPEP, ANXA2, ANXA3, APELA, APEX1, APIP, APOBEC3C, APOC1, APOE, AQP3, ARFGEF1, ARFIP1, ARGFX, ARHGAP1, ARHGAP10, ARHGAP18, ARHGAP29, ARID3A, ARL3, ARL6IP6, ARPC2, ARPC5L, ASAH1, ASAP1, ASAP2, ASB1, ASH2L, ASPH, ASRGL1, ASS1, ATAD3B, ATF7IP, ATG3, ATG5, ATL2, ATL3, ATP1B3, ATP2B1, ATP2C1, ATP5F1C, ATP5F1E, ATP5IF1, ATP5MC1, ATP5MC3, ATP5MF, ATP5MJ, ATP5PD, ATP6V0A4, ATP6V0E1, ATP6V1C2, ATP6V1G1, ATP8B2, ATRAID, AVL9, B3GNT2, B3GNT7, B4GALT1, B9D1, BAG4, BAK1, BARD1, BASP1, BCAT2, BCL11A, BCOR, BEND3, BFAR, BICD1, BICD2, BIN1, BIN2, BOD1L1, BRD3, BRK1, BRWD3, BTG1, BTLA, BTRC, BUD31, BZW2, C14orf119, C19orf53, C19orf85, C1orf21, C5orf15, C6orf62, CA12, CA2, CAAP1, CALB1, CALD1, CALM2, CAMK2G, CAMTA1, CAPG, CAPN1, CAPN2, CAPZB, CARHSP1, CASP2, CASP6, CASP8, CAST, CBFA2T2, CBLB, CBX3, CCDC117, CCDC167, CCDC169, CCKBR, CCNB1, CCT2, CCT8, CD200, CD24, CD320, CD55, CD70, CD81, CD9, CDA, CDC123, CDC42EP4, CDC7, CDCA7L, CDH8, CDHR1, CDK2AP1, CDK2AP2, CDK5, CDK6, CDV3, CDX2, CEBPZ, CENPA, CENPH, CENPM, CENPN, CENPW, CEP15, CERS5, CFAP20, CFAP95, CFL1, CFLAR, CGNL1, CHAC1, CHCHD2, CHCHD3, CHCHD4, CHD7, CHST12, CHST2, CHST4, CIAO2A, CIAO2B, CIDEC, CISD1, CITED2, CKAP5, CKS1B, CLDN4, CLIC1, CLPX, CLSPN, CLTA, CLU, CMBL, CMTM7, CNBP, CNDP2, CNIH4, CNMD, CNPY3, CNR2, COA6, COA7, COG3, COL9A3, COMTD1, CORO1A, COX4I1, COX5B, COX6A1, COX6C, COX7B, COXFA4, CR1L, CRABP2, CREBL2, CRELD2, CRIP2, CRIPTO, CRIPTO3, CRMP1, CRYM, CSAD, CSRP2, CSTF1, CTNNA1, CTNNB1, CTSB, CTSC, CTSD, CTSV, CUL4A, CUTC, CWC15, CXADR, CXCL12, CYBA, CYP11A1, CYP2E1, DAB2, DBI, DCPH1, DCTN5, DCTPP1, DCUN1D4, DDX43, DENND4C, DEPP1, DEPTOR, DFFA, DGKD, DIAPH2, DLC1, DLG3, DLL3, DLX3, DMAC1, DNAAF2, DNAJA2, DNAJB11, DNAJB6, DNAJC15, DNAJC19, DNAJC3, DNMT3B, DNMT3L, DNTTIP1, DPF2, DPPA2, DPPA3, DPPA4, DPPA5, DPYSL2, DRAP1, DSC2, DSG2, DSP, DSTN, DTX4, DUSP12, DUSP6, DYSF, EAPP, EBPL, ECHS1, ECI2, ECT2, EDNRB, EEF1A1, EEF2, EEIG2, EFNA1, EFR3B, EGLN3, EIF2S2, EIF3K, EIF4A2, EIF4EBP1, EIF4EBP2, EIF4G2, EIF6, ELMO1, ELOC, ELP6, EMC2, EMC8, EMG1, EMILIN2, EMP2, ENO1, ENO2, ENPEP, ENTPD6, ENY2, EPCAM, EPHB4, ERBIN, ERRFI1, ESCO1, ESRP1, ETFA, ETV4, EXOSC1, EXOSC3, EXOSC8, EXPH5, EZR, F2RL1, F3, FABP3, FABP5, FABP7, FAM107B, FAM151A, FAM234A, FBP1, FBXL15, FBXO36, FDPS, FGD4, FGF13, FGF4, FKBP11, FKBP4, FLNB, FNBP1L, FOLR1, FOS, FOXH1, FRAT2, FRMD4B, FRRS1, FST, FTH1, FTL, FUNDC1, FURIN, FUT8, FXN, FXYD5, FXYD6, FZD5, G6PC3, GABRB3, GADD45GIP1, GAL, GAN, GAPDH, GARS1, GATA2, GATA3, GATA6, GCNT2, GDF3, GDPD2, GEMIN2, GEMIN6, GFPT1, GINS3, GLA, GLDC, GLIPR2, GLRX3, GLUD1, GLUL, GM2A, GMFB, GMNN, GNPTAB, GOLPH3, GPC4, GPM6B, GPN1, GPR160, GPR19, GPRC5A, GPRC5B, GPX2, GRAMD1A, GREB1L, GRHL1, GRHL2, GRPEL1, GRPEL2, GRSF1, GSTP1, GTF3C6, GYPC, H2AZ1, H2AZ2, H3-3B, HAND1, HAPLN1, HAT1, HAUS1, HAVCR1, HAX1, HCAR2, HEBP1, HEMK2, HENMT1, HES1, HEY2, HIC2, HLA-F, HMGB1, HMGB3, HMGCS1, HMGN1, HMGN3, HMGN5, HMOX1, HNRNPA1, HNRNPH1, HORMAD1, HSPA5, HSPA9, HSPB1, HSPE1, HUS1, HYOU1, ID1, ID2, IDH2, IFITM1, IFITM3, IFT22, IFT43, IGDCC3, IGF2BP1, IGSF1, IL6R, ILRUN, INA, INSR, ISCA1, ITM2C, ITSN1, JADE1, JADE2, JPT1, JUP, KANK4, KAT14, KAT7, KCNK6, KDM6B, KGD4, KHDC1L, KHDC3L, KHDRBS3, KIF21A, KIF9, KIFBP, KLF10, KLF17, KLF4, KLHDC2, KLHL18, KLK13, KLRG2, KNOP1, KRT18, KRT19, KRT8, KRTCAP3, L1TD1, LAGE3, LAMA1, LAMB1, LAMC1, LAMP2, LAMTOR5, LAPTM4B, LARGE2, LATS2, LBR, LDLRAP1, LEFTY1, LEFTY2, LETM1, LGALS1, LGR4, LHFPL2, LIM2, LIN28B, LLGL2, LMBRD1, LMNA, LPCAT1, LPP, LRP2, LRP4, LRR1, LRRC47, LRRFIP1, LSM5, LSM6, LYN, LYPD3, LYPD6B, LYPLA1, LZTS1, MACROH2A1, MAD2L2, MAEL, MAGEB2, MAGED2, MAN1C1, MAP1B, MAP4K1, MAPKAP1, MARCKS, MAT2B, MCL1, MCMBP, MCRIP2, MDK, MEAF6, MED13L, MED15, MEST, METTL9, MGLL, MGME1, MGST3, MICB, MKRN1, MLEC, MLX, MOB1A, MPC2, MPHOSPH6, MPHOSPH8, MPI, MPP1, MPZL1, MRAS, MRPL11, MRPL15, MRPL16, MRPL17, MRPL18, MRPL20, MRPL21, MRPL27, MRPL34, MRPL36, MRPL41, MRPL47, MRPL50, MRPL55, MRPL57, MRPL58, MRPL9, MRPS12, MRPS16, MRPS23, MRPS25, MRPS26, MRPS5, MRPS7, MRS2, MSH6, MSRB1, MT1E, MT1F, MT1G, MT1H, MT1X, MT2A, MTCH1, MTHFD2, MTRFR, MTX2, MUC4, MX1, MYC, MYH9, MYL6, MYLIP, MYO1E, MYO5A, MYO6, MYOF, MYSM1, NAALAD2, NADK, NAGK, NAMPT, NANOG, NANOGP8, NASP, NBAS, NCBP2, NCBP2AS2, NCEH1, NCK2, NCOA1, NDFIP1, NDUFA1, NDUFA12, NDUFA3, NDUFA6, NDUFA8, NDUFAB1, NDUFAF4, NDUFAF7, NDUFB1, NDUFB10, NDUFB2, NDUFB3, NDUFB9, NDUFS3, NECTIN1, NEDD8, NEFH, NEFL, NENF, NF2, NFKB2, NGDN, NHERF1, NID1, NIF3L1, NIPA2, NIT2, NKD2, NLRP7, NMRK2, NODAL, NOL7, NOP16, NOP53, NQO2, NR2F2, NR6A1, NRBF2, NRDC, NSL1, NSMAF, NTHL1, NUAK2, NUDT15, NUDT4, NUDT5, OAT, OAZ1, ODC1, OLAH, OLFML1, OLR1, ORC1, OTX2, OVOL1, OXNAD1, P2RY6, PABPC1, PABPC4, PAK1, PAK2, PALLD, PALM2AKAP2, PARD6B, PARP1, PAXX, PBDC1, PBX1, PCGF6, PCLAF, PCMTD2, PCSK1, PCYOX1, PDCD2, PDCL, PDCL2, PDCL3, PDE6G, PDGFA, PDHB, PDIA4, PDPN, PDZD11, PELI1, PEMT, PERP, PFKFB4, PFN1, PFN2, PGAM1, PGF, PGP, PHB1, PHC2, PHGDH, PHKA1, PHOSPHO1, PI4KA, PIAS2, PIF1, PIH1D1, PIM2, PIN4, PITPNC1, PJA1, PKM, PKP2, PKP3, PLBD1, PLEKHA5, PLEKHB2, PLEKHF2, PLIN3, PLLP, PLPP1, PLPP2, PLSCR1, PLSCR4, PMAIP1, PMEPA1, PNRC2, POLDIP2, POLE4, POLR1F, POLR2I, POLR2K, POLR3K, POMP, POU5F1, PPM1B, PPP1R14A, PPP1R15A, PPP1R2, PPP4C, PPP5C, PPT1, PQBP1, PRDM1, PRDM14, PRDX1, PRDX3, PRDX4, PRDX5, PRDX6, PREB, PRPF38A, PRPS1, PRR13, PRR5, PRSS12, PRSS8, PRTG, PRXL2A, PSAT1, PSIP1, PSMB1, PSMB2, PSMB4, PSMB5, PSMC4, PSMG4, PSPH, PSRC1, PTAR1, PTGES, PTGES2, PTMA, PTN, PTPN12, PTPN2, PTTG1IP, PVR, PXDN, PYGB, PYGL, PYM1, RAB11A, RAB11FIP4, RAB15, RAB20, RAB25, RAB2A, RAB31, RAB5A, RAB5IF, RAB6A, RAB7A, RAC1, RAD54L2, RALBP1, RALGAPA2, RALY, RAN, RANBP1, RAP2B, RASD1, RBBP9, RBM47, RBM8A, RBPJ, RCBTB1, RCC2, RCHY1, RCN2, RDX, REC8, REEP6, REST, RFK, RGCC, RGS16, RHOC, RHOU, RHPN2, RIDA, RIF1, RMND1, RNASET2, RND2, RNF113A, RNF115, RNF125, RNF168, RNF181, RNF187, RPL13, RPL13A, RPL14, RPL26L1, RPL27A, RPL28, RPL29, RPL3, RPL39L, RPL4, RPN2, RPS11, RPS12, RPS26, RPS6KA4, RPS9, RPUSD2, RRAD, RRAS2, S100A10, S100A11, S100A13, S100A14, S100A16, S100A6, SAMHD1, SAMM50, SCAMP1, SCD, SCGB3A2, SCP2, SCPEP1, SCRN1, SDC4, SDCBP, SDF4, SDHD, SEC23A, SEC23B, SEC61B, SEC61G, SEC63, SELENOF, SELENOP, SELENOT, SEM1, SENP2, SEPHS2, SEPTIN8, SERINC5, SERPINB6, SERPINB9, SERPINE2, SERPINF1, SERPINH1, SERTAD2, SFPQ, SFT2D1, SGPP1, SH3BGRL2, SH3KBP1, SHD, SHMT1, SHTN1, SIAH1, SIGMAR1, SIKE1, SIL1, SIRAL2, SKA3, SKIL, SLC12A3, SLC16A1, SLC16A10, SLC16A9, SLC1A3, SLC23A2, SLC25A12, SLC25A16, SLC25A4, SLC25A5, SLC25A6, SLC28A3, SLC29A1, SLC2A1, SLC2A3, SLC34A2, SLC35A5, SLC35F6, SLC38A1, SLC39A10, SLC3A2, SLC44A1, SLC5A5, SLC5A6, SLC66A2, SLC66A3, SLC6A19, SLC6A6, SLC7A11, SLC7A2, SLC7A5, SLC7A7, SLC7A8, SLIRP, SMAGP, SMARCAD1, SMCO4, SMIM19, SMPDL3A, SMS, SNAPC3, SNRNP25, SNRPC, SNRPD1, SNRPF, SNRPN, SNX2, SNX27, SNX3, SNX4, SNX6, SOCS4, SOD1, SOX15, SOX2, SOX4, SPARC, SPART, SPIN1, SPSB2, SPTLC2, SREBF2, SRI, SRPK2, SRSF7, SSB, SSBP1, SSBP3, SSU72, ST6GALNAC3, STARD10, STARD7, STC2, STMN1, STOM, STS, SUB1, SUCLA2, SUMO1, SUMO2, SUN3, SURF1, SURF2, SURF4, SURF6, SUSD2, TACC1, TACSTD2, TAF13, TAGLN2, TARS1, TAX1BP1, TBC1D1, TBC1D23, TBCA, TBCB, TBCD, TBL1XR1, TBX3, TCEA1, TCEAL8, TCF7L2, TEAD1, TENT5A, TENT5B, TERF1, TES, TET2, TFAP2C, TFRC, TGFBR3, TGS1, THUMPD3, TIGAR, TIMM10, TIMM13, TIMM17A, TIMM21, TIMM22, TIMM50, TIMM8A, TIMP1, TK1, TKT, TLE1, TLE3, TLK1, TM2D3, TMEM144, TMEM147, TMEM14B, TMEM150C, TMEM160, TMEM170A, TMEM258, TMEM37, TMEM41B, TMEM50B, TMEM52B, TMEM59, TMEM70, TMPO, TMPRSS2, TMPRSS4, TMTC3, TMX4, TNFRSF8, TNNT1, TOMM34, TOMM40, TOMM7, TOR1AIP2, TOR3A, TP53RK, TP63, TPI1, TPM4, TPST2, TRAM1, TRERF1, TRIB3, TRIM27, TRIM59, TRIM60, TRIM61, TRIM71, TRIML1, TRIML2, TRPM6, TSLIG1, TSPAN13, TSPAN14, TSPAN15, TSPYL1, TTLL4, TUBB2A, TUBB2B, TUBB4A, TXNDC12, TXNDC9, UACA, UBA5, UBC, UBE2D2, UBE2G1, UBE2Q2, UBE2T, UCHL1, UCK1, UFM1, UGP2, ULK4, UMPS, UNC119, UNC50, UPP1, UQCC4, UQCR10, UQCRFS1, UQCRH, UROD, USO1, USP28, UTP11, UTRN, VAPA, VASH2, VCAN, VCL, VDAC1, VDAC3, VENTX, VGLL1, VPS29, VSIG10, VSNL1, WARS1, WDHD1, WDR44, WDR5, WFDC2, WLS, WNT11, WNT3, WNT5B, XBP1, XPO1, YEATS4, YIF1B, YIPF4, YTHDF2, YWHAH, ZCCHC9, ZDHHC16, ZDHHC9, ZFHX3, ZFP57, ZNF100, ZNF134, ZNF138, ZNF146, ZNF232, ZNF257, ZNF398, ZNF429, ZNF483, ZNF534, ZNF586, ZNF589, ZNF600, ZNF649, ZNF675, ZNF680, ZNF703, ZNF706, ZNF729, ZNF750, ZNF766, ZNF875, ZNF880, ZSCAN10

Column: 41586_2021_4267_MOESM2_ESM.xlsx-Summary_scRNA_Seq_GOTerms-Unnamed_8
Genes (1198): AAK1, AARS2, AASS, ABCA1, ABCB8, ABCC4, ABCG2, ABHD12B, ACAA2, ACKR2, ACOT13, ACSL4, ACTB, ADA2, ADAM9, ADAR, ADD2, ADM, ADTRP, AEN, AFF4, AFG3L2, AGAP3, AGL, AGO1, AGPAT2, AHNAK, AIF1L, AK2, AK4, AK6, AKAP1, AKAP12, AKIRIN1, AKIRIN2, ALDH3A2, ALDH7A1, ALG2, ALKBH7, ALPL, AMOT, AMOTL2, ANKMY2, ANKRD28, ANKRD6, ANP32B, ANPEP, ANXA2, ANXA3, APELA, APEX1, APIP, APOBEC3C, APOC1, APOE, AQP3, ARFGEF1, ARFIP1, ARGFX, ARHGAP1, ARHGAP10, ARHGAP18, ARHGAP29, ARID3A, ARL3, ARL6IP6, ARPC2, ARPC5L, ASAH1, ASAP1, ASAP2, ASB1, ASH2L, ASPH, ASRGL1, ASS1, ATAD3B, ATF7IP, ATG3, ATG5, ATL2, ATL3, ATP1B3, ATP2B1, ATP2C1, ATP5F1C, ATP5F1E, ATP5IF1, ATP5MC1, ATP5MC3, ATP5MF, ATP5MJ, ATP5PD, ATP6V0A4, ATP6V0E1, ATP6V1C2, ATP6V1G1, ATP8B2, ATRAID, AVL9, B3GNT2, B3GNT7, B4GALT1, B9D1, BAG4, BAK1, BARD1, BASP1, BCAT2, BCL11A, BCOR, BEND3, BFAR, BICD1, BICD2, BIN1, BIN2, BOD1L1, BRD3, BRK1, BRWD3, BTG1, BTLA, BTRC, BUD31, BZW2, C14orf119, C19orf53, C19orf85, C1orf21, C5orf15, C6orf62, CA12, CA2, CAAP1, CALB1, CALD1, CALM2, CAMK2G, CAMTA1, CAPG, CAPN1, CAPN2, CAPZB, CARHSP1, CASP2, CASP6, CASP8, CAST, CBFA2T2, CBLB, CBX3, CCDC117, CCDC167, CCDC169, CCKBR, CCNB1, CCT2, CCT8, CD200, CD24, CD320, CD55, CD70, CD81, CD9, CDA, CDC123, CDC42EP4, CDC7, CDCA7L, CDH8, CDHR1, CDK2AP1, CDK2AP2, CDK5, CDK6, CDV3, CDX2, CEBPZ, CENPA, CENPH, CENPM, CENPN, CENPW, CEP15, CERS5, CFAP20, CFAP95, CFL1, CFLAR, CGNL1, CHAC1, CHCHD2, CHCHD3, CHCHD4, CHD7, CHST12, CHST2, CHST4, CIAO2A, CIAO2B, CIDEC, CISD1, CITED2, CKAP5, CKS1B, CLDN4, CLIC1, CLPX, CLSPN, CLTA, CLU, CMBL, CMTM7, CNBP, CNDP2, CNIH4, CNMD, CNPY3, CNR2, COA6, COA7, COG3, COL9A3, COMTD1, CORO1A, COX4I1, COX5B, COX6A1, COX6C, COX7B, COXFA4, CR1L, CRABP2, CREBL2, CRELD2, CRIP2, CRIPTO, CRIPTO3, CRMP1, CRYM, CSAD, CSRP2, CSTF1, CTNNA1, CTNNB1, CTSB, CTSC, CTSD, CTSV, CUL4A, CUTC, CWC15, CXADR, CXCL12, CYBA, CYP11A1, CYP2E1, DAB2, DBI, DCPH1, DCTN5, DCTPP1, DCUN1D4, DDX43, DENND4C, DEPP1, DEPTOR, DFFA, DGKD, DIAPH2, DLC1, DLG3, DLL3, DLX3, DMAC1, DNAAF2, DNAJA2, DNAJB11, DNAJB6, DNAJC15, DNAJC19, DNAJC3, DNMT3B, DNMT3L, DNTTIP1, DPF2, DPPA2, DPPA3, DPPA4, DPPA5, DPYSL2, DRAP1, DSC2, DSG2, DSP, DSTN, DTX4, DUSP12, DUSP6, DYSF, EAPP, EBPL, ECHS1, ECI2, ECT2, EDNRB, EEF1A1, EEF2, EEIG2, EFNA1, EFR3B, EGLN3, EIF2S2, EIF3K, EIF4A2, EIF4EBP1, EIF4EBP2, EIF4G2, EIF6, ELMO1, ELOC, ELP6, EMC2, EMC8, EMG1, EMILIN2, EMP2, ENO1, ENO2, ENPEP, ENTPD6, ENY2, EPCAM, EPHB4, ERBIN, ERRFI1, ESCO1, ESRP1, ETFA, ETV4, EXOSC1, EXOSC3, EXOSC8, EXPH5, EZR, F2RL1, F3, FABP3, FABP5, FABP7, FAM107B, FAM151A, FAM234A, FBP1, FBXL15, FBXO36, FDPS, FGD4, FGF13, FGF4, FKBP11, FKBP4, FLNB, FNBP1L, FOLR1, FOS, FOXH1, FRAT2, FRMD4B, FRRS1, FST, FTH1, FTL, FUNDC1, FURIN, FUT8, FXN, FXYD5, FXYD6, FZD5, G6PC3, GABRB3, GADD45GIP1, GAL, GAN, GAPDH, GARS1, GATA2, GATA3, GATA6, GCNT2, GDF3, GDPD2, GEMIN2, GEMIN6, GFPT1, GINS3, GLA, GLDC, GLIPR2, GLRX3, GLUD1, GLUL, GM2A, GMFB, GMNN, GNPTAB, GOLPH3, GPC4, GPM6B, GPN1, GPR160, GPR19, GPRC5A, GPRC5B, GPX2, GRAMD1A, GREB1L, GRHL1, GRHL2, GRPEL1, GRPEL2, GRSF1, GSTP1, GTF3C6, GYPC, H2AZ1, H2AZ2, H3-3B, HAND1, HAPLN1, HAT1, HAUS1, HAVCR1, HAX1, HCAR2, HEBP1, HEMK2, HENMT1, HES1, HEY2, HIC2, HLA-F, HMGB1, HMGB3, HMGCS1, HMGN1, HMGN3, HMGN5, HMOX1, HNRNPA1, HNRNPH1, HORMAD1, HSPA5, HSPA9, HSPB1, HSPE1, HUS1, HYOU1, ID1, ID2, IDH2, IFITM1, IFITM3, IFT22, IFT43, IGDCC3, IGF2BP1, IGSF1, IL6R, ILRUN, INA, INSR, ISCA1, ITM2C, ITSN1, JADE1, JADE2, JPT1, JUP, KANK4, KAT14, KAT7, KCNK6, KDM6B, KGD4, KHDC1L, KHDC3L, KHDRBS3, KIF21A, KIF9, KIFBP, KLF10, KLF17, KLF4, KLHDC2, KLHL18, KLK13, KLRG2, KNOP1, KRT18, KRT19, KRT8, KRTCAP3, L1TD1, LAGE3, LAMA1, LAMB1, LAMC1, LAMP2, LAMTOR5, LAPTM4B, LARGE2, LATS2, LBR, LDLRAP1, LEFTY1, LEFTY2, LETM1, LGALS1, LGR4, LHFPL2, LIM2, LIN28B, LLGL2, LMBRD1, LMNA, LPCAT1, LPP, LRP2, LRP4, LRR1, LRRC47, LRRFIP1, LSM5, LSM6, LYN, LYPD3, LYPD6B, LYPLA1, LZTS1, MACROH2A1, MAD2L2, MAEL, MAGEB2, MAGED2, MAN1C1, MAP1B, MAP4K1, MAPKAP1, MARCKS, MAT2B, MCL1, MCMBP, MCRIP2, MDK, MEAF6, MED13L, MED15, MEST, METTL9, MGLL, MGME1, MGST3, MICB, MKRN1, MLEC, MLX, MOB1A, MPC2, MPHOSPH6, MPHOSPH8, MPI, MPP1, MPZL1, MRAS, MRPL11, MRPL15, MRPL16, MRPL17, MRPL18, MRPL20, MRPL21, MRPL27, MRPL34, MRPL36, MRPL41, MRPL47, MRPL50, MRPL55, MRPL57, MRPL58, MRPL9, MRPS12, MRPS16, MRPS23, MRPS25, MRPS26, MRPS5, MRPS7, MRS2, MSH6, MSRB1, MT1E, MT1F, MT1G, MT1H, MT1X, MT2A, MTCH1, MTHFD2, MTRFR, MTX2, MUC4, MX1, MYC, MYH9, MYL6, MYLIP, MYO1E, MYO5A, MYO6, MYOF, MYSM1, NAALAD2, NADK, NAGK, NAMPT, NANOG, NANOGP8, NASP, NBAS, NCBP2, NCBP2AS2, NCEH1, NCK2, NCOA1, NDFIP1, NDUFA1, NDUFA12, NDUFA3, NDUFA6, NDUFA8, NDUFAB1, NDUFAF4, NDUFAF7, NDUFB1, NDUFB10, NDUFB2, NDUFB3, NDUFB9, NDUFS3, NECTIN1, NEDD8, NEFH, NEFL, NENF, NF2, NFKB2, NGDN, NHERF1, NID1, NIF3L1, NIPA2, NIT2, NKD2, NLRP7, NMRK2, NODAL, NOL7, NOP16, NOP53, NQO2, NR2F2, NR6A1, NRBF2, NRDC, NSL1, NSMAF, NTHL1, NUAK2, NUDT15, NUDT4, NUDT5, OAT, OAZ1, ODC1, OLAH, OLFML1, OLR1, ORC1, OTX2, OVOL1, OXNAD1, P2RY6, PABPC1, PABPC4, PAK1, PAK2, PALLD, PALM2AKAP2, PARD6B, PARP1, PAXX, PBDC1, PBX1, PCGF6, PCLAF, PCMTD2, PCSK1, PCYOX1, PDCD2, PDCL, PDCL2, PDCL3, PDE6G, PDGFA, PDHB, PDIA4, PDPN, PDZD11, PELI1, PEMT, PERP, PFKFB4, PFN1, PFN2, PGAM1, PGF, PGP, PHB1, PHC2, PHGDH, PHKA1, PHOSPHO1, PI4KA, PIAS2, PIF1, PIH1D1, PIM2, PIN4, PITPNC1, PJA1, PKM, PKP2, PKP3, PLBD1, PLEKHA5, PLEKHB2, PLEKHF2, PLIN3, PLLP, PLPP1, PLPP2, PLSCR1, PLSCR4, PMAIP1, PMEPA1, PNRC2, POLDIP2, POLE4, POLR1F, POLR2I, POLR2K, POLR3K, POMP, POU5F1, PPM1B, PPP1R14A, PPP1R15A, PPP1R2, PPP4C, PPP5C, PPT1, PQBP1, PRDM1, PRDM14, PRDX1, PRDX3, PRDX4, PRDX5, PRDX6, PREB, PRPF38A, PRPS1, PRR13, PRR5, PRSS12, PRSS8, PRTG, PRXL2A, PSAT1, PSIP1, PSMB1, PSMB2, PSMB4, PSMB5, PSMC4, PSMG4, PSPH, PSRC1, PTAR1, PTGES, PTGES2, PTMA, PTN, PTPN12, PTPN2, PTTG1IP, PVR, PXDN, PYGB, PYGL, PYM1, RAB11A, RAB11FIP4, RAB15, RAB20, RAB25, RAB2A, RAB31, RAB5A, RAB5IF, RAB6A, RAB7A, RAC1, RAD54L2, RALBP1, RALGAPA2, RALY, RAN, RANBP1, RAP2B, RASD1, RBBP9, RBM47, RBM8A, RBPJ, RCBTB1, RCC2, RCHY1, RCN2, RDX, REC8, REEP6, REST, RFK, RFLNA, RGCC, RGS16, RHOC, RHOU, RHPN2, RIDA, RIF1, RMND1, RNASET2, RND2, RNF113A, RNF115, RNF125, RNF168, RNF181, RNF187, RPL13, RPL13A, RPL14, RPL26L1, RPL27A, RPL28, RPL29, RPL3, RPL39L, RPL4, RPN2, RPS11, RPS12, RPS26, RPS6KA4, RPS9, RPUSD2, RRAD, RRAS2, S100A10, S100A11, S100A13, S100A14, S100A16, S100A6, SAMHD1, SAMM50, SCAMP1, SCD, SCGB3A2, SCP2, SCPEP1, SCRN1, SDC4, SDCBP, SDF4, SDHD, SEC23A, SEC23B, SEC61B, SEC61G, SEC63, SELENOF, SELENOP, SELENOT, SEM1, SENP2, SEPHS2, SEPTIN8, SERINC5, SERPINB6, SERPINB9, SERPINE2, SERPINF1, SERPINH1, SERTAD2, SFPQ, SFT2D1, SGPP1, SH3BGRL2, SH3KBP1, SHD, SHMT1, SHTN1, SIAH1, SIGMAR1, SIKE1, SIL1, SIRAL2, SKA3, SKIL, SLC12A3, SLC16A1, SLC16A10, SLC16A9, SLC1A3, SLC23A2, SLC25A12, SLC25A16, SLC25A4, SLC25A5, SLC25A6, SLC28A3, SLC29A1, SLC2A1, SLC2A3, SLC34A2, SLC35A5, SLC35F6, SLC38A1, SLC39A10, SLC3A2, SLC44A1, SLC5A5, SLC5A6, SLC66A2, SLC66A3, SLC6A19, SLC6A6, SLC7A11, SLC7A2, SLC7A5, SLC7A7, SLC7A8, SLIRP, SMAGP, SMARCAD1, SMCO4, SMIM19, SMPDL3A, SMS, SNAPC3, SNRNP25, SNRPC, SNRPD1, SNRPF, SNRPN, SNX2, SNX27, SNX3, SNX4, SNX6, SOCS4, SOD1, SOX15, SOX2, SOX4, SPARC, SPART, SPIN1, SPSB2, SPTLC2, SREBF2, SRI, SRPK2, SRSF7, SSB, SSBP1, SSBP3, SSU72, ST6GALNAC3, STARD10, STARD7, STC2, STMN1, STOM, STS, SUB1, SUCLA2, SUMO1, SUMO2, SUN3, SURF1, SURF2, SURF4, SURF6, SUSD2, TACC1, TACSTD2, TAF13, TAGLN2, TARS1, TAX1BP1, TBC1D1, TBC1D23, TBCA, TBCB, TBCD, TBL1XR1, TBX3, TCEA1, TCEAL8, TCF7L2, TEAD1, TENT5A, TENT5B, TERF1, TES, TET2, TFAP2C, TFRC, TGFBR3, TGS1, THUMPD3, TIGAR, TIMM10, TIMM13, TIMM17A, TIMM21, TIMM22, TIMM50, TIMM8A, TIMP1, TK1, TKT, TLE1, TLE3, TLK1, TM2D3, TMEM144, TMEM147, TMEM14B, TMEM150C, TMEM160, TMEM170A, TMEM258, TMEM37, TMEM41B, TMEM50B, TMEM52B, TMEM59, TMEM70, TMPO, TMPRSS2, TMPRSS4, TMTC3, TMX4, TNFRSF8, TNNT1, TOMM34, TOMM40, TOMM7, TOR1AIP2, TOR3A, TP53RK, TP63, TPI1, TPM4, TPST2, TRAM1, TRERF1, TRIB3, TRIM27, TRIM59, TRIM60, TRIM61, TRIM71, TRIML1, TRIML2, TRPM6, TSLIG1, TSPAN13, TSPAN14, TSPAN15, TSPYL1, TTLL4, TUBB2A, TUBB2B, TUBB4A, TXNDC12, TXNDC9, UACA, UBA5, UBC, UBE2D2, UBE2G1, UBE2Q2, UBE2T, UCHL1, UCK1, UFM1, UGP2, ULK4, UMPS, UNC119, UNC50, UPP1, UQCC4, UQCR10, UQCRFS1, UQCRH, UROD, USO1, USP28, UTP11, UTRN, VAPA, VASH2, VCAN, VCL, VDAC1, VDAC3, VENTX, VGLL1, VPS29, VSIG10, VSNL1, WARS1, WDHD1, WDR44, WDR5, WFDC2, WLS, WNT11, WNT3, WNT5B, XBP1, XPO1, YEATS4, YIF1B, YIPF4, YTHDF2, YWHAH, ZCCHC9, ZDHHC16, ZDHHC9, ZFHX3, ZFP57, ZNF100, ZNF134, ZNF138, ZNF146, ZNF232, ZNF257, ZNF398, ZNF429, ZNF483, ZNF534, ZNF586, ZNF589, ZNF600, ZNF649, ZNF675, ZNF680, ZNF703, ZNF706, ZNF729, ZNF750, ZNF766, ZNF875, ZNF880, ZSCAN10

Column: 41586_2021_4267_MOESM2_ESM.xlsx-Summary_scRNA_Seq_GOTerms-Unnamed_34
Genes (716): A4GALT, AASS, ABCA1, ABCE1, ABCG2, ACER3, ACSL3, ACSS2, ACTL6A, ACTN4, ACTR6, ACYP1, ADK, ADTRP, AEBP2, AEN, AIF1L, AK6, ALDH2, ALG8, ALPG, AMDHD2, ANAPC13, ANKRD10, ANKS1A, ANPEP, ANXA2, ANXA5, AP2M1, API5, APRT, ARHGAP1, ARHGAP18, ARHGEF16, ARHGEF26, ARL3, ARL6IP1, ARLN, ARPC5, ASAP2, ASS1, ATAD3B, ATF7IP2, ATP12A, ATP13A2, ATP1B3, ATP2B1, ATP5F1A, ATP5F1D, ATP5F1E, ATP5MC2, ATP5MJ, ATP5PF, ATP6V0A4, ATP6V0D2, AURKAIP1, B3GNT7, BCCIP, BEX3, BHLHE40, BIN1, BLOC1S2, BNIP3L, BPGM, BTF3, BZW1, C1QBP, C6orf62, CA2, CACYBP, CALD1, CALM1, CANX, CAP1, CAPG, CAPNS1, CAPZA1, CAPZA2, CBR1, CBX3, CBX5, CCDC137, CCDC47, CCKBR, CCNC, CCND1, CCNL2, CCT4, CCT5, CCT8, CD151, CD164, CD53, CD63, CD99, CDC123, CDC42, CDC42SE2, CDC73, CDV3, CDX2, CENPU, CENPW, CHCHD2, CHMP5, CISD1, CISD2, CKS1B, CKS2, CLDN10, CLDND1, CLIC4, CLTA, CMC2, CMTM6, CNN2, CNOT7, CNTNAP2, COA6, COL4A1, COL4A2, COL6A1, COPE, COX5B, CPSF4, CPVL, CRIM1, CRTAP, CSE1L, CTDSPL, CTNNAL1, CTNNB1, CTSA, CTSB, CTSD, CTSV, CYB5A, CYB5B, CYCS, CYP11A1, CYP2S1, CYRIB, CYTH2, DAD1, DCAF13, DCAF6, DCTD, DCTPP1, DCXR, DDB1, DDX41, DERL2, DESI1, DGUOK, DHX15, DLD, DNAJA1, DNAJC15, DNAJC3, DNAJC8, DNMT1, DNMT3A, DNMT3B, DNMT3L, DNPH1, DNTTIP2, DPPA5, DSTN, DTNB, DUSP14, DUSP23, DUSP5, DYSF, EAF1, EEF1A1, EEF1D, EEF1E1, EEF2, EFHD1, EFNA4, EFR3B, EIF2S1, EIF2S2, EIF3G, EIF3K, EIF3M, EIF4E, ELF3, ELOC, ELOVL5, EMC7, ENAH, ENPEP, ERO1A, ERP27, ETFA, EYA3, EZR, FABP3, FABP5, FABP7, FADS1, FADS2, FASN, FEZ2, FGFR2, FGFR4, FHL2, FIBCD1, FKBP1A, FKBP3, FNBP1L, FRRS1, FTL, FUOM, FXYD4, FXYD5, FYB1, FZD5, GADD45GIP1, GAK, GALE, GALM, GALNT6, GAN, GCNT1, GDF3, GET3, GGCT, GLB1, GLIPR2, GLMP, GLO1, GLRX3, GMNN, GNAI1, GNAI3, GNPTG, GOLT1B, GOT1, GPAA1, GPN3, GPNMB, GPRC5A, GRAMD2A, GRB2, GRN, GSTP1, GTF2A2, GTF3C6, GUK1, H1-2, H2AC6, H2AZ1, H2BC12, H4C9, HACD2, HACD3, HAND1, HAS2, HAUS1, HDLBP, HEBP1, HERPUD1, HEXB, HIC2, HIF1A, HIGD1A, HINT1, HMGB1, HMGCS1, HMGN2, HMGN3, HNRNPH1, HNRNPH3, HPGD, HSBP1, HSD3B1, HSPA14, HSPB1, HUWE1, IDH1, IDH3G, IFNGR1, IFRD2, IGDCC3, IGF2BP1, INPP5D, IQGAP1, IQGAP2, ISCU, ISOC1, JUP, KDM6B, KGD4, KHDC1L, KHDC3L, KRR1, KRT18, KRT7, LAMTOR5, LARGE2, LASP1, LBH, LCLAT1, LDHA, LDHB, LGALS3, LLGL2, LMNA, LSM14A, LSM3, LSM5, LTA4H, LY6E, LYAR, LYPD3, MANBA, MARCHF6, MARCKS, MBNL2, MCM4, MCM7, MDH1, MDK, MED13L, MFAP2, MGST3, MID1, MIER1, MIIP, MIMS1, MIX23, MMADHC, MNMIP1, MOB1A, MORF4L1, MORF4L2, MPZL1, MRPL22, MRPL39, MRPL47, MRPS12, MRPS31, MRPS6, MT1E, MT1G, MT1H, MT2A, MVD, MVP, MXRA5, MYBL2, MYL12A, MYL12B, NAA15, NAALAD2, NAGA, NAPRT, NCLN, NDUFA12, NDUFA3, NDUFAF2, NDUFB5, NDUFB7, NDUFV1, NELFE, NET1, NF2, NFE2L3, NGDN, NLRP2, NLRP7, NME1, NOC4L, NOL11, NONO, NPM1, NR2F2, NR6A1, NT5DC3, NUCB1, NUDCD2, NUTF2, OLA1, ORC4, ORMDL1, OSER1, OSTC, OXA1L, P2RY6, PABPC1, PACSIN3, PAIP2, PAPOLA, PARK7, PAXX, PCLAF, PCMT1, PCNP, PDCD10, PDIA3, PDIA6, PDPN, PEX16, PFDN1, PFKL, PGD, PGF, PHB2, PHLDA2, PHOSPHO1, PI4KA, PICALM, PIP4K2A, PITPNB, PKP2, PLAC8, PLEC, PLEKHA6, PLIN2, PLK2, PLPP1, PLS1, PLS3, PLXNB2, POLR2E, POLR2K, POLR3C, POMP, POU5F1, PPARG, PPFIBP2, PPID, PPIL2, PPME1, PPP1CB, PPP2R1A, PPT1, PRDX3, PRELID3B, PRKCSH, PRSS23, PSMA3, PSMA4, PSMB1, PSMB7, PSMC1, PSMC2, PSMD11, PSMD12, PSMD14, PSMD6, PTBP1, PTEN, PTGES3, PTN, PTPN14, PTPN3, PTPRF, PTS, PTTG1, PTTG1IP, PYCR1, RAB11A, RAB11FIP4, RAB15, RAB1A, RAB25, RAB31, RAB3B, RACK1, RAD51C, RAN, RANBP1, RARS1, RASGRP2, RB1, RBM39, RBPJ, RBPMS2, RBX1, REEP1, REEP3, REX1BD, RGS16, RHEB, RHOT2, RIDA, RMND5A, RNASEH2C, RNF114, RNF167, RNF19B, RO60, RPF2, RPL10, RPL10A, RPL11, RPL12, RPL13, RPL13A, RPL18, RPL18A, RPL24, RPL26L1, RPL27A, RPL28, RPL29, RPL3, RPL31, RPL32, RPL36, RPL37A, RPL38, RPL4, RPL7A, RPL8, RPLP0, RPLP1, RPLP2, RPP30, RPS11, RPS12, RPS14, RPS15, RPS16, RPS18, RPS19, RPS2, RPS27, RPS28, RPS29, RPS3, RPS5, RPS8, RPS9, RPSA, RRP7A, RSL1D1, RTN4, RTRAF, S100A11, S100A16, S1PR2, SAR1A, SCD, SCGB3A2, SCPEP1, SDC4, SDCBP, SDHAF3, SDHD, SEC11A, SEH1L, SELENOK, SELENOW, SEPTIN7, SERF2, SERPINB6, SERPINB9, SEZ6L2, SFXN1, SGK1, SHARPIN, SIGIRR, SINHCAF, SKA2, SKP1, SKP2, SLC12A2, SLC12A3, SLC25A1, SLC25A13, SLC25A37, SLC25A39, SLC25A44, SLC25A6, SLC27A4, SLC2A3, SLC38A1, SLC38A2, SLC3A2, SLC66A1, SLC6A19, SLC6A8, SLCO2A1, SLIRP, SMAD5, SMC3, SMG7, SMIM10L1, SNRNP40, SNRPB2, SNRPD1, SNRPE, SNRPG, SNX2, SNX8, SOX4, SPCS2, SPDL1, SRI, SRM, SRP14, SRP54, SRP9, SRSF6, SSB, SSBP1, SSNA1, SSR1, SSR4, ST3GAL6, ST6GAL1, STON2, STRAP, SUB1, SUCLA2, SUMO1, SUN3, SUSD2, SYNGR2, SYNJ2BP, TAGLN2, TBC1D1, TBCD, TBL1XR1, TBL3, TCEAL9, TCF7L2, TDG, TEAD4, TENM3, TEX10, THUMPD1, THYN1, TIMCC, TIMM13, TIMM17A, TIMM21, TIMM50, TIMP4, TINCR, TKT, TLE1, TLK1, TLN2, TMA7, TMCO1, TMED10, TMED2, TMEM106C, TMEM14A, TMEM160, TMEM167A, TMEM171, TMEM37, TMPRSS4, TMSB4X, TMTC3, TMX1, TOMM40, TPM1, TPM4, TRAF7, TRIAP1, TRIM28, TRIML2, TRMT112, TSPYL1, TTC1, TUBA1B, TUBB4A, TUBB6, TWSG1, TXN, TXNL1, UAP1L1, UBB, UBE2D3, UBE2G1, UBE2J1, UBE2N, UBE2V2, UBXN1, UFC1, UGCG, UGP2, ULK1, UQCR10, UQCRFS1, USP14, USP15, UTP11, UTP18, VAT1, VBP1, VDAC1, VDAC3, VGLL1, VMP1, VPS26A, VSIG10, WBP1L, YWHAE, ZC3H15, ZC3HC1, ZFAND6, ZFP42, ZNF143, ZNF165, ZNF296, ZNG1A, ZNG1B, ZNRD2
